Gene lists read by software from the paper's tables and supplementary files (Rummagene). Names were converted to human gene symbols, whatever the organism studied; row order is not kept.

Genes (11): MET, EGFR, MYC, PDGFRA, MYCN, GLI1, NBAS, ID2, CDK4, CDK6, KIT
Column: ccr-24-1256_supplementary_table_s2_suppts2.xls-TYA_amp_gene_table_1-Unnamed_0

Genes (10): DMRT2, DUX4, THBS2, MGMT, MTAP, NEK3, CDKN2A, NKX6-2, NKX1-2, RB1
Column: ccr-24-1256_supplementary_table_s3_suppts3.xls-TYA_del_gene_table_1-Unnamed_0

Genes (593): STAT3, KDSR, PTEN, CEP43, SRSF2, RFWD3, FH, PDCD1LG2, HOXC11, NCKIPSD, PAX7, BIRC3, TAL2, RHOA, BCL9, KIAA1549, EWSR1, WIF1, CTNNA2, MSN, ACSL3, ZFHX3, BCR, ROS1, ZMYM2, ABL1, TNFAIP3, STIL, PPARG, LPP, N4BP2, PICALM, SYK, JAK1, NUMA1, DROSHA, PBX1, KDM6A, CDKN2A, ETV5, NUP214, ETV1, FSTL3, WWTR1, RGPD3, COL1A1, MYH11, STAG1, PTPRC, SIX1, ETV4, APC, SMARCB1, FANCG, AR, LEF1, BCL11B, DDX3X, BCOR, MAP3K1, SMAD4, TCF12, PSIP1, XPC, CHD2, POT1, HOXA11, EIF4A2, PCBP1, YWHAE, MPL, MET, ETNK1, WAS, RBM15, RGS7, CUX1, FOXO3, NCOA4, HRAS, CEP89, PRF1, ARID1A, SETD1B, RPN1, POU2AF1, CCR4, BMP5, ACVR1, KCNJ5, RNF213, MSH2, RARA, RAC1, PHOX2B, TPM3, CNBD1, AFF1, IGF2BP2, EP300, CDH11, PER1, BAP1, TGFBR2, ELN, CHST11, CHD4, CSMD3, DDX10, NPM1, STAT5B, AMER1, MDM4, CTNND2, CCNC, PCM1, CCNB1IP1, PRCC, TCF3, ATR, CCND1, CYSLTR2, HOXD11, GPC5, TLX1, NIN, TET1, CD79B, MYCN, PDGFRB, FGFR1, IL21R, CNTRL, TSHR, FOXO4, BAX, SPOP, MDM2, PATZ1, IRS4, VTI1A, NRG1, FANCE, FOXA1, LRIG3, TP53, PIK3R1, EML4, CALR, MEN1, SMAD3, KAT6B, SETD2, TERT, EED, KRAS, IDH1, CCNE1, SDHC, FGFR3, KEAP1, LZTR1, FBXO11, LCP1, PRDM1, CBL, MTOR, STRN, CDH17, PIK3CA, CREB3L2, PRKAR1A, POLD1, LCK, FOXP1, TFEB, B2M, NSD1, NTHL1, POLE, MLH1, EPHA3, SRC, TRAF7, PAX8, NT5C2, RET, FLNA, ELF4, CDK4, MB21D2, BRCA1, RMI2, ALDH2, MACC1, TCEA1, HERPUD1, FANCF, FUS, PMS2, BAZ1A, MNX1, CDK6, ROBO2, CDK12, TOP1, COL3A1, S100A7, IDH2, SDHA, PRDM16, SIX2, MLLT6, SUFU, BUB1B, FOXO1, PHF6, NTRK3, ABL2, ARID2, NTRK1, ACKR3, DCTN1, TRRAP, PRPF40B, SMARCE1, PAX3, PAX5, BRAF, MAPK1, PTPRK, PPM1D, CTNNB1, BLM, ANK1, DCAF12L2, CLIP1, PRKACA, DEK, CRNKL1, RPL10, DAXX, GAS7, MYCL, FBLN2, FAS, MTCP1, TET2, KDR, RALGDS, MYC, BCL3, NCOR2, HOXC13, ATRX, MALT1, PML, CDKN1A, KDM5A, KMT2C, CIITA, MAP3K13, FGFR2, SALL4, CDC73, PLAG1, FLCN, SPECC1, PPP6C, ERCC5, PALB2, PTCH1, MYOD1, RUNX1T1, RAD17, DDX6, TPR, MAML2, CASP8, RB1, PREX2, BARD1, CD274, SUZ12, REL, ELF3, FHIT, MYH9, GRIN2A, NF1, BMPR1A, TBX3, SH3GL1, FOXR1, SOX21, EIF3E, MAP2K4, SETBP1, TNFRSF14, GATA3, FLT3, EPAS1, ALK, ETV6, SMC1A, ISX, CASP9, SETDB1, NUTM1, CLP1, IL6ST, ELK4, ERCC4, ESR1, PPP2R1A, KMT2A, JAK2, TFG, SF3B1, CARD11, OMD, OLIG2, MLLT1, PRRX1, CBFA2T3, CBLB, HIF1A, ZEB1, UBR5, GNAQ, SFPQ, ECT2L, DDIT3, MAP2K1, TFE3, NDRG1, MAFB, MLLT3, CRTC3, FANCC, NBEA, JAZF1, TMPRSS2, CCND2, SDHB, SGK1, KNSTRN, NBN, CREB3L1, ZNRF3, STK11, NFKBIE, NFE2L2, FANCA, PTPRT, GPC3, RPL22, LASP1, FKBP9, XPA, PRKCB, RSPO2, BRD3, EXT2, NF2, FEN1, FAT4, CDH1, NUTM2B, PDGFRA, ACSL6, RSPO3, SMARCD1, PTPN13, BRD4, AXIN1, CLTCL1, MYB, PIM1, NONO, COL2A1, LRP1B, MYD88, KLF6, CSF1R, CUL3, CASP3, FUBP1, TEC, DNM2, CYLD, KMT2D, RNF43, SOCS1, CARS1, STAT6, ELL, RBM10, LATS1, NCOA1, LMO1, LMO2, IL2, BCL2, LIFR, KDM5C, HOOK3, ERBB4, MLF1, TBL1XR1, FLT4, SH2B3, CRTC1, SMARCA4, MED12, TAL1, LARP4B, CDKN2C, FBXW7, POLG, DNMT3A, JAK3, KAT6A, VAV1, TLX3, DNAJB1, GATA2, WRN, LATS2, SS18, ZRSR2, NUP98, CEBPA, EZH2, ERCC3, STAG2, PTPN6, KLK2, BCL11A, IL7R, CDX2, SBDS, PTK6, TFPT, MAX, CTNND1, HSP90AB1, CIC, CREB1, RAF1, ATM, BRIP1, CD209, NFATC2, KAT7, CTCF, AKT2, RHOH, GMPS, CSF3R, CD74, ITGAV, PTPN11, CREBBP, IKZF1, GPHN, CHEK2, CDKN1B, RAD21, CAMTA1, ARID1B, BCL9L, TFRC, BTK, TCF7L2, QKI, DDB2, TSC1, HOXA13, SRGAP3, RPL5, PLCG1, MSH6, BCL10, ASXL1, SNX29, GRM3, ASPSCR1, SFRP4, NOTCH1, AFF4, MUTYH, CBLC, MYO5A, ARAF, MLLT10, BRCA2, ARNT, HLF, HOXA9, DDX5, NOTCH2, KIF5B, ERBB2, ERCC2, MGMT, ERBB3, FANCD2, NCOA2, FIP1L1, GOPC, NR4A3, BCORL1, KIT, APOBEC3B, PDGFB, NRAS, EPS15, PIK3CB, XPO1, NFIB, FOXL2, AFF3, FES, AXIN2, PWWP2A, CCND3, FGFR4, VHL, ERC1, CNBP, ITK, ZMYM3, KLF4, BCL7A, DGCR8, AKT1, GATA1, MAP2K2, NFKB2, BCL6, HNRNPA2B1, LMNA, ABI1, CPEB3, BCL2L12, ATF1, TAF15, EBF1, SET, CHCHD7, GLI1, GNA11, TNC, NAB2, TSC2, DICER1, CNOT3, MN1, NCOR1, BTG1, GNAS, RAP1GDS1, CDH10, SMO, CXCR4, H3-3B, PRDM2, HSP90AA1, SS18L1, MAF, LYL1, SKI, BIRC6, HOXD13, PMS1, EGFR, CLTC, HNF1A, NKX2-1, SDHD, TRIP11, A1CF, SPEN, KTN1, ACVR2A, PBRM1, EPHA7, NACA, DDR2, FNBP1, POLQ, CANT1
Column: ccr-24-1256_supplementary_table_s4_suppts4.xlsx-TYA_mutations_plusCC-symbol

Genes (592): TFPT, TRAF7, HIF1A, CBLB, ATF1, RGS7, PIK3CB, AFF4, FOXO3, CAMTA1, CHEK2, FANCA, KMT2D, RAP1GDS1, CCND1, RNF213, JAK3, PMS1, SET, MAP2K1, KRAS, PHOX2B, ACSL6, IDH2, SMARCD1, CD274, PTPRC, XPA, DAXX, KMT2C, ATR, ABL2, ARNT, CDH1, AXIN1, NPM1, TSC1, GRIN2A, SNX29, LARP4B, SEPTIN5, HOXA13, TFE3, CLTC, LMNA, KAT6A, GMPS, NFATC2, ABL1, TSHR, ACSL3, BCL7A, CTNND1, HOXC11, RMI2, BTK, BCL6, SETBP1, CLTCL1, ETV4, JAK2, DCTN1, SGK1, ELL, CLIP1, CREB3L1, UBR5, NTRK3, STAT5B, FKBP9, BCORL1, EIF4A2, PSIP1, MUTYH, RAC1, ELF3, BARD1, FUS, BAP1, MSN, MYOD1, QKI, MAP2K4, LYL1, SDHD, ERBB3, RPN1, ELN, CNTRL, SMAD3, KDM5C, RPL10, PTPRT, ASXL1, CYLD, TPM3, CD209, TCEA1, SMARCA4, PTCH1, MACC1, PRF1, TRRAP, WIF1, MAP3K13, PAX3, PER1, FGFR4, SRC, RGPD3, HOOK3, ARID2, FOXR1, BAZ1A, LCP1, DDX6, DNAJB1, FIP1L1, BUB1B, FNBP1, DDX10, ATM, NUMA1, RBM10, PPM1D, DDR2, SPECC1, FANCG, LIFR, MEN1, CSF1R, EGFR, LMO1, PRKAR1A, CSMD3, FOXA1, GNA11, MLF1, BRD3, EXT2, FLNA, NCKIPSD, HNF1A, PICALM, RAD17, WAS, PIM1, ELF4, BCL3, BCL11A, ETV6, CTCF, ZNRF3, CIC, FANCF, CBFA2T3, CRTC1, SMO, FBLN2, CNBD1, AR, KIAA1549, CEP43, TNFAIP3, ERCC5, TLX1, BRIP1, MPL, KLK2, CPEB3, BRD4, MET, SMARCB1, ABI1, AMER1, DEK, POLG, GNAQ, PREX2, MLLT3, ARID1B, COL3A1, PRCC, ZEB1, CREB3L2, CYSLTR2, IL6ST, XPC, AFF3, NBN, ERC1, CASP9, SETD2, PATZ1, PLCG1, TCF7L2, CDX2, ERCC3, SH2B3, CCND3, RPL22, FGFR2, HOXC13, ROBO2, KLF4, AFF1, DROSHA, CHST11, FUBP1, SFPQ, ATRX, TNFRSF14, PRKACA, STAG2, TPR, ZMYM2, CDH11, HLF, ETV5, GNAS, PHF6, NOTCH2, TRIP11, CCNC, CANT1, PRDM16, MLH1, GATA3, PPP6C, RHOH, PAX7, NRG1, CCND2, CXCR4, DDB2, VTI1A, LRIG3, TFRC, MYC, CTNNB1, NCOR1, RARA, TET2, POT1, ASPSCR1, RET, POLQ, SPOP, FEN1, PAX8, NCOA1, FANCD2, SKI, CNOT3, APOBEC3B, ANK1, KAT6B, DNMT3A, ITGAV, SDHC, NOTCH1, ACKR3, MYO5A, ISX, H3-3B, RAF1, NTRK1, KLF6, KEAP1, SRSF2, ETNK1, LATS2, SIX1, BTG1, NT5C2, MLLT10, KIF5B, FOXO1, WWTR1, GAS7, B2M, BMPR1A, AXIN2, PBRM1, BCL11B, TAL1, RB1, PTPN11, FAT4, MGMT, BRCA2, HSP90AB1, COL2A1, TSC2, N4BP2, CSF3R, LMO2, EWSR1, SMARCE1, SUZ12, FSTL3, MTCP1, YWHAE, FES, BCOR, FGFR1, CTNNA2, NRAS, CALR, MNX1, BAX, KAT7, PLAG1, PBX1, EPHA7, MYH11, CRTC3, SUFU, CD79B, TP53, POU2AF1, CASP3, NCOR2, GLI1, SETD1B, STIL, MYB, SPEN, MALT1, CDKN2A, ELK4, NF2, NSD1, TMPRSS2, NACA, BCL9, ROS1, TCF3, SYK, MAX, NIN, MDM4, TLX3, TEC, HRAS, CHD4, FOXP1, RALGDS, TGFBR2, SDHB, PDGFRA, NUTM2B, PIK3R1, REL, ERCC2, AKT1, STAT6, MB21D2, TFEB, BIRC6, STAT3, CLP1, SS18L1, FLT4, MYCN, XPO1, RNF43, CEP89, HERPUD1, PALB2, IGF2BP2, FHIT, EIF3E, MAF, EPS15, MYD88, PTPN13, KIT, BLM, COL1A1, HOXA11, CCNB1IP1, EPHA3, TERT, NFKBIE, RBM15, KDM5A, STK11, IDH1, PDCD1LG2, NUP98, ZFHX3, MAP3K1, BIRC3, SEPTIN6, FBXW7, OLIG2, NKX2-1, PPP2R1A, NR4A3, FANCE, ALK, BCL9L, SBDS, EPAS1, LPP, PTK6, CBLC, SOCS1, NTHL1, FOXO4, CHCHD7, CCNE1, TNC, CDKN1B, CASP8, ARID1A, NAB2, CEBPA, PRPF40B, NCOA2, PAX5, GOPC, CCR4, KDSR, MED12, ERCC4, PMS2, PIK3CA, CIITA, STAG1, RSPO2, SH3GL1, CARS1, DDX3X, IL21R, CREBBP, LCK, FOXL2, PTPRK, HOXD11, KDM6A, FANCC, NUP214, HOXA9, SOX21, SRGAP3, CREB1, NFIB, MAPK1, SFRP4, CARD11, PCBP1, PRDM1, GRM3, RHOA, SF3B1, HOXD13, ERBB4, ZRSR2, DDX5, ERBB2, CDK12, TOP1, MSH6, PDGFRB, AKT2, IL7R, CTNND2, POLD1, GATA1, BCL2, ALDH2, ECT2L, RPL5, GATA2, DICER1, MN1, RSPO3, MTOR, NFE2L2, S100A7, GPC3, BRCA1, KNSTRN, EED, KMT2A, OMD, POLE, BMP5, SIX2, HSP90AA1, TAL2, EZH2, ZMYM3, CNBP, CBL, IRS4, ETV1, SS18, PRKCB, TBL1XR1, DGCR8, CHD2, MAFB, CD74, LASP1, JAK1, NFKB2, IKZF1, ESR1, SDHA, FGFR3, TBX3, FBXO11, SMC1A, WRN, NDRG1, SETDB1, SMAD4, CDH10, ITK, CDH17, PWWP2A, MYCL, ACVR2A, DNM2, FH, LRP1B, DDIT3, FLT3, NUTM1, VAV1, HNRNPA2B1, EP300, A1CF, KTN1, RAD21, LATS1, STRN, BRAF, DCAF12L2, MAML2, EML4, CRNKL1, NBEA, BCL10, PTEN, NONO, MYH9, PCM1, RFWD3, GPC5, PRRX1, FAS, RUNX1T1, CDK4, TCF12, GPHN, BCR, LEF1, SALL4, CUL3, ACVR1, CDKN2C, MLLT1, CDK6, IL2, MDM2, MAP2K2, CDC73, PDGFB, KCNJ5, EBF1, PPARG, TET1, BCL2L12, APC, ARAF, LZTR1, VHL, TFG, FLCN, CDKN1A, PRDM2, CUX1, PTPN6, KDR, JAZF1, NF1, PML, MSH2
Column: ccr-24-1256_supplementary_table_s4_suppts4.xlsx-TYA_mutations_plusCC-ENSG

Paper: PMC12314528
